Paper: PMC6532448
Gene lists read by software from the paper's tables and supplementary files (Rummagene). Names were converted to human gene symbols, whatever the organism studied; row order is not kept.

Column: key428.nxml-Table-Unnamed_0
Genes (7): CD19 CD27 CD55 CD59 CR2 TNFRSF13B TNFRSF13C
